Source: Rummagene, which extracts columns of genes from supplementary tables. Genes are given as human symbols even where the study used another organism, and not in the table's order.

Genes (5): IGF2BP3, VIRMA, YTHDC1, YTHDF1, YTHDF2
Column: 41598_2025_20551_MOESM1_ESM.docx-1-hub_m6A_regulators; 41598_2025_20551_MOESM1_ESM.docx-2-hub_m6A_regulators

Paper: PMC12540812
